Paper: PMC7457023
Gene lists read by software from the paper's tables and supplementary files (Rummagene). Names were converted to human gene symbols, whatever the organism studied; row order is not kept.

Column: Table_3.DOCX-0-Supplementary_Table_3_Full_results_of_meta-analysis; Table_4.DOCX-0-Supplementary_Table_4_Results_of_the_TDT_results_on_the_full_TSGeneSEE_dataset_141_families
Caption: findings withstood correction for multiple testing. The full results of meta-analysis are provided in **Supplementary Table 3**  Click here for additional data file
Genes (16): IL1RN GDNF ACP1 HTR2A AADAC SLC6A3 MEIS1 DRD2 COMT NTN4 LHX6 CNTNAP2 TNF SLITRK1 IMMP2L CNR1

Column: fneur-11-00803.nxml--Gene_symbol
Caption: within each individual population, as well as for the complete TSGeneSEE dataset (141 families). **Table 4**  Analyses of the top 4 hits identified by the meta-analysis in the TDT test performed on complete triosGENEAADACGDNFIMMP2LLHX6
Genes (16): COMT AADAC NTN4 TNF SLITRK1 LHX6 CNTNAP2 GDNF DRD2 MEIS1 HTR2A SLC6A3 ACP1 IMMP2L MAOA CNR1
